Gene lists read by software from the paper's tables and supplementary files (Rummagene). Names were converted to human gene symbols, whatever the organism studied; row order is not kept.

Genes (12): ERCC2, ANAPC1, ANO3, ANKRD36C, MUC6, PABPC3, ATP9A, MT-ND2, FAM111B, PMS2, FANK1, KLK7
Column: tlcr-15-01-22.nxml-Table_1-Gene

Paper: PMC12877862
